Paper: PMC8445190
Source: Rummagene, which extracts columns of genes from supplementary tables. Genes are given as human symbols even where the study used another organism, and not in the table's order.

Column: iai.00270-21-s0005.xlsx-sleuth_DE_transcripts_pval_0_05-ext_gene
Genes (1690): HOXA3, MTMR11, KCTD4, NOP14, ELOVL3, STX6, DNMT1, CYP2F1, TGS1, SEC24D, MRPL46, DNAJB1, DNAJC11, UBL3, TSPYL4, SNAPIN, NUDCD1, RRP1B, ECHDC3, GPAM, MAPK1IP1L, RERGL, CCNI, ODAD4, EIF4A1, UBE2L3, HEXD, SORBS3, FKBP15, PDIA5, CA6, RTN4RL1, TNIP1, RXRG, LZTS3, ORC1, ACE, WDHD1, BRINP1, FMO5, DNASE1L2, WDR36, TANC1, CDCP1, CSNK1D, EEF1AKMT1, GMFB, DISP1, MAK16, UFM1, ZNF143, EIF2B1, ABCA5, SRP14, MRPL17, ZNF652, STX12, CARNMT1, DYNC2LI1, DDIAS, AADACL3, CNN2, ARPC2, NSMCE1, CBLL1, ECHS1, PRPF38B, CIAO2B, GSPT1, YES1, BCKDHB, SLPI, FOXO6, TRMT1, CYP27B1, NDRG2, SUPT6H, DUSP22, WDR3, SHISA5, SRF, LMAN1, RABEPK, CANT1, CDK7, SOD2, FAM117A, METTL1, ARSK, FST, PNOC, RPS6KA6, STMN2, NAA40, RAE1, RWDD1, ZNF598, CASP3, FEN1, GAR1, CREBRF, TRIM24, GTF3A, ISG20L2, MNMIP1, CES3, ARPC5, PRMT3, KDELR1, KAT8, WDR91, GYG2, TSPYL5, CRACDL, PAMR1, HAUS5, IL6, SLC39A7, APP, ABCD4, ZDHHC1, SLCO3A1, C22orf31, ARL4C, CDK2AP2, BAHCC1, CEACAM16, TCEA3, ADGRF5, ERO1A, NARS1, SYNE1, SF3A1, CDON, LMTK1, RNF157, LARGE2, ZFP37, HYI, PTPN2, EZH1, MID2, PDIA3, GPRC5B, DCP1A, PRRC2C, HBEGF, SEC61B, TRAM1, OCIAD2, PKD1, CSF3R, LGI1, LRRC17, ISLR, MYO9A, PGAM2, EXOSC4, FAM221A, MAPRE3, SPTY2D1, TSR1, NOP58, ZBTB35, POGLUT3, ZBTB44, AGMO, SETBP1, SLC25A29, API5, DPCD, RAB7B, PSMA7, EIF4E2, NR2F1, CHRDL1, CLCN6, PCBP1, DNAJA3, IL1RAP, GART, PRDM6, BMS1, IZUMO4, PQBP1, TLNRD1, CORO1C, PARP12, BTG2, SHBG, CNOT7, SCRN1, RARS1, TSHZ1, GBA2, MYCL, KDELR2, HOXC8, DDX23, SERTM1, TNFSF15, LDB3, ATP13A4, CFAP69, QSER1, BEND5, SNRNP40, DQX1, WDR75, RNF103, PLEKHF1, STEAP3, PFDN6, IFT38, TRIM23, CD1E, CLEC14A, PCOLCE2, HIF1A, SLC41A1, NUBPL, PIP5K1A, TUBB, ARHGEF25, CEP95, SULT4A1, ELAVL1, EPM2A, CD99L2, DMAC2L, HOXC10, COPG1, UBA2, MMP20, STS, CTSC, DNASE1L1, AATF, ZC2HC1A, AKIRIN2, CKAP4, TEF, EFTUD2, PHF23, PSMA5, OSMR, GJC2, MEGF6, CCDC62, WDR17, WNK2, PLEKHM3, LRRC59, DDX39A, ATRIP, AGO2, SNRPC, UTP4, RAP1GDS1, CEP83, THOC3, SMURF1, DUSP7, SCAF4, THOC6, E2F4, RANBP17, CCDC28A, GLRX5, SEC24A, NPTX1, LRRC8A, ST7L, SEC22C, CILP, SORBS1, PVR, SMARCB1, CDHR3, ARL1, TNPO2, EXD3, GRPEL1, SPEF2, EYA3, SSBP2, TESK2, CAPZB, SCUBE3, RUSC2, SH3BP2, RNF43, POLE2, URB2, CD44, TANGO6, KLHL24, MYOM1, GNG11, CTSL, NOB1, FSD1L, ADTRP, FARSA, DDX51, SRPK2, PPP1R10, TPI1, ADGRA2, TMEM35A, LARP4, NOP16, MED28, CPXM2, METTL3, GPR68, RUVBL2, CRPPA, FBXO25, SLC12A2, PCDH9, ATG3, LRP8, ZNF593, CHORDC1, CERS4, RPS4X, SNRPA1, MRPL34, CNTRL, MARK3, SF3B3, KIAA0319L, PTGS2, TIMP1, TIMM50, PSMG2, ZNF331, MAGI1, WIPF3, TRMT112, NFKBIA, EDNRB, ARG2, TNRC6C, FOXK2, PRRG2, DHX40, NMD3, PSME3, PEX10, WDR82, VGLL3, OTX1, RAP2B, CCM2, CCDC191, C2CD2, IPO4, IFNAR2, MDGA1, NOP10, HGH1, DNMT3B, SMTN, MAPKAPK2, METTL24, CSF3, STAM, POLR3H, G3BP1, RRM2, ATXN7L1, RAVER1, MAMDC2, NFIX, TWNK, RELB, TBC1D5, WNK3, IL38, HYAL2, SLC26A6, BANP, TRMT2B, TBC1D10B, HNRNPU, KCNMB4, GNL2, FRY, MRPL48, STK31, GANC, KANK4, FSCN1, TTPA, FAM107A, ECE2, PREP, NR1D1, MATN4, NKRF, RASAL1, SRSF1, IVD, PDIA4, CNOT9, NDRG1, POLR1A, AMT, STK32A, UBAP2L, RABEP2, TRIB1, DTX3, PES1, NOL11, TRIB3, SPSB3, TMEM59, CCNG2, KLRG2, FCHO1, CNNM4, LRRC36, BMP1, PATL2, BTC, AEN, SEC14L6, ANKRD52, DDX21, ASAP3, CATSPER4, TRIM45, TBL2, CLXN, HNRNPAB, PHAX, SLC9B1, GRAMD1C, CSE1L, PPP4R4, PAIP2B, SLIT3, EFCAB7, CCNYL1, CEBPZ, MTMR7, BEND3, DFFA, DAPP1, LSM12, SEMA3C, PNPLA7, PKP2, ZNF618, BZW2, AXL, HDDC2, INTS6L, S1PR3, DCDC2B, DDX18, SSRP1, MBD3, NOVA1, CSGALNACT1, FA2H, TVP23B, THY1, LZTS2, POLRMT, KDM1B, RBL2, AGBL2, EXOC5, SCARA5, LTBP4, TLR2, LNX1, SLC30A5, LRCH4, JUNB, SLC35A2, LIF, SND1, EIF5A, LYPLA1, PLA2G4A, NR2C2, SNX16, LRRC51, LMF1, CCT8, EEF2K, IRX5, ARCN1, STAT3, FN3K, MTPN, ARL6IP6, GCDH, RPS6KA4, KPNA4, DDX47, UCHL5, ZRANB1, CAT, KLHL22, ENTPD3, RETREG1, CDS1, CALCOCO1, STARD9, RAB21, PLEKHB2, SYTL2, PTGFRN, LSM1, RFWD3, PTH1R, DKK3, FOXN2, NAPEPLD, ACTG1, B3GALT4, LLPH, LSG1, GEMIN4, MTDH, KDM4B, RAPGEF4, PTBP1, CDT1, TULP2, AWAT1, PGM2, ADAMTS4, VMP1, PINX1, RNF167, UMPS, SMAP2, NEDD4L, SRC, ADGRE1, CFAP44, IRAK4, JAK2, DHRS12, MKS1, CIDEA, AASDHPPT, SMARCA5, FAIM, CHD1, TLN2, TPGS2, TIMM23, PTPN12, H2AZ1, LVRN, PHYHIPL, PRKAG3, DHTKD1, RGS2, PGAP1, MXRA8, DCUN1D5, PPP1R36, ARHGEF28, OCLN, C1orf162, C14orf93, FBXO44, RRN3, ODAD3, PSME1, DGKQ, KLC4, ZFR, ZNF622, CNP, FHL3, EPHA2, TRIM2, THOC5, SPRED3, STRAP, BCO1, PPP1R21, DNAI1, IL17RD, IFNGR2, NCMAP, KCTD7, SRM, ACSBG1, ATF4, NPM3, FRAS1, PLAG1, ZFP36, PSMD7, CCT7, ZNHIT3, LAMA2, EBF4, DNAJC8, PICALM, MDFI, P4HB, CEP112, WASF3, MST1R, ILF3, PNN, MTUS1, FTSJ3, ID3, EPAS1, PI15, TMPRSS11D, RGS16, TMEM106B, STRN3, IRAK2, SPATA19, AADAC, NUFIP1, SUN2, UBE2J2, SLC5A9, PUM3, WDR35, MCM4, BZW1, CTSF, ELAC2, PTGES, LRRC4, TNFRSF6B, FBXL5, RAB20, WDR77, CCDC17, XRN2, NOS1, KLF12, H1-0, ABCA9, SERPINE2, E2F3, TTLL10, HSBP1, MRPS10, PTPN21, NXPH1, MYBBP1A, CLPB, RRP7A, TFRC, DDX19B, TOMM34, CASP7, UBTD2, NIFK, MDN1, PTER, SHC1, TMOD2, CDC5L, ADAM17, GINS1, TMEM150A, NT5C3B, AGFG1, LRRC49, DKC1, AASS, CSPP1, SFPQ, ZBTB4, HASPIN, PTRH2, ARHGEF26, ARMC1, PI16, PFKL, TUBB6, YPEL2, RNPS1, CSNK1G2, TRMT9B, LARP1B, TFAP2B, TSPAN19, UTP25, BCHE, MRPS14, VBP1, BCL3, PNPLA5, SRSF7, CYB561D1, MRPL55, TIMM9, MCCC1, NUDC, IQSEC2, BACE1, MCM10, SLC22A5, CALU, CCL20, AR, NQO2, RIMS3, CPEB1, SDS, CPNE8, ELP5, PKM, HSPH1, HSPA9, KNOP1, ADAMTS20, PGAM1, TARS3, PLEKHG2, ROM1, TOMM70, SMC1A, FAM229B, HSD17B4, CTPS1, GMPS, DNAI7, EPRS1, MRRF, SLC2A4RG, NCLN, GARNL3, YTHDF2, SLC35B1, NUAK1, ACTR2, ARF4, EML6, LMF2, BBS9, FMN1, GALNT8, GPRIN2, GFM1, SPSB1, OGN, HOXC5, MAP3K5, GLI2, NUDT21, GANAB, CDAN1, CREG1, NEURL1B, NOX1, CIAPIN1, NAA50, AQP9, SPHK2, IFT56, LETM1, TMEM244, PITRM1, ZNF395, DGAT2L6, PRPF40A, STIL, IL15RA, MDFIC, KPNA2, BAG5, CCDC187, RAB30, DCBLD1, RPN2, CTTNBP2NL, CBX2, BCO2, RIOK2, PHLDA1, TEX9, MMP1, TRAF3IP2, UTP3, HK2, ASPN, SYDE2, C1GALT1, TNFRSF19, TIMM10, SGTA, B4GALT1, PTGES3, CACYBP, BOK, CTSO, WDR72, ATF1, IFNGR1, NUDT16, SLC25A42, LRRD1, ETS2, KPNA6, HEATR1, HNRNPF, S100A11, PDCD11, MYO1B, CCNE1, RNF19B, CDH3, AKIP1, ZPR1, TXNDC5, LDB1, FAM221B, TNFRSF12A, S100A2, TUBG2, PGM3, GPN2, CAD, EIF1AD, CDH19, EIF4G1, METAP1, UTP18, DIABLO, FBXL3, RORA, ELMOD1, ARHGDIA, POLR3E, PDZD2, ZC3H12A, UROS, CEMIP2, FLVCR1, IL4R, DNTTIP2, ARHGAP18, ARHGAP42, TAX1BP3, RCC1, DACT1, DAXX, PDE4B, MMP13, CEP290, IL17RE, RREB1, BTBD1, JMJD6, RFC5, ABCE1, ANXA1, NR2C2AP, GRINA, WIF1, LDLR, LSM7, FOXO4, CFAP43, ATP13A1, PLAUR, NOP56, RDH13, GIGYF1, ZSWIM6, MORF4L2, ARHGAP33, PIGL, RFTN2, BACE2, PTCD3, THUMPD1, FREM1, DRAP1, EHBP1L1, DRG1, ELK1, NLN, LGALS4, SEMA7A, SYNCRIP, PTMA, NOL9, METTL13, HSD17B1, RSPRY1, MLEC, HNRNPM, SMARCE1, DCTPP1, SNRPD3, SSC5D, ADPGK, GABRE, MCF2L, VIT, KANK3, SLC6A4, R3HDM1, MS4A8, DDX55, TPPP3, KIF27, DIS3, PPRC1, CDC34, NACC1, MYO10, SLC25A5, KTN1, RRP12, VPS50, POGLUT2, ARL5B, THBD, ADAMTS7, GALNT1, JADE1, ALYREF, FLNB, CSMD1, MOB1A, MRPL19, TRAF3, MFAP4, MRPL42, NUP58, URB1, FOXP4, IL20, CLCC1, PLCXD2, AGTR1, YBX1, KCTD10, NUP85, HEATR3, RPS6KA1, STK38L, SLC49A3, RPP38, SELE, MASP2, FUBP1, ACOX3, CSPG4, CCT3, SLC33A1, SEMA3D, NINJ2, MTHFD1, MTURN, ELOVL7, PRPF19, ALDOA, HYPK, CHI3L1, GPATCH11, MTHFR, ATG14, SAT2, NOLC1, NUP160, GPR84, PLXDC2, SLC45A4, EIF5, CPSF2, VCL, ATIC, RYR3, NMNAT1, SESN1, PGAP3, AGBL3, ESF1, RPF1, PARD3B, MLLT3, EIF3B, FYCO1, DDX56, ACOD1, BAK1, GTF2H1, MIB1, VPS8, LDHA, GTF2E1, TIPIN, SERPINE1, SLC3A2, UTRN, AZIN2, DDX10, SREBF1, SSR3, INPP5K, EIF3A, WDR18, RABGGTB, KASH5, ADAMTS3, IFNAR1, IGSF22, RALGPS1, DRC12, SULF1, CCER2, NEK11, TMEM255A, ABCG2, SLC14A1, STYK1, FAM111B, ACTN1, STK40, SURF6, RIPK1, LRRC7, TCP1, ATP2A2, KAT2A, SSR1, ACVR2A, MGAT3, SPTBN1, ITGA3, HACL1, RRP9, AKAP13, EXOSC10, EIF4G2, SERINC4, ATG13, QPCT, IGFBP4, OXR1, TGFB2, KPLCE, HDAC1, SMIM5, CCDC137, GPR34, PLXND1, ACCS, MIEF1, MAP1LC3B, SUB1, KATNIP, TNC, SNRPA, LRBA, MESD, RRP15, SLC20A1, FBXL20, KHSRP, PGS1, UPRT, BIRC3, TP53I13, ZNF34, TRMT10A, CLCN2, RUBCN, GUCY1A1, SAE1, SPATA20, WDR12, PKD1L3, ANKRD23, MYOC, PRKAG1, TTC3, PHB1, PRKAA2, RNGTT, FBXW4, TUFM, ABT1, MRI1, FKBP11, CHD6, TARS1, TOMM40, STT3A, AIFM1, DENR, NFIL3, ABHD12B, OTOGL, RBM4, ITPKB, RANBP1, RBM28, ANKRD13C, PITPNB, HERPUD1, TBC1D16, MRTFB, ZNF214, ZNHIT6, KERA, PISD, CNTFR, ABLIM3, PCDH17, RBM34, PPP1R8, ADCY2, KLF10, LTBR, HLF, SNAP29, RND2, A2ML1, BTBD2, DHX38, ZNF821, MITF, FKBP3, EIF3I, LRRC75A, APBA1, XPNPEP1, FLOT1, CFAP418, WDR89, CSTF1, ABHD6, VIPR1, CEP70, SGSM2, ZPBP2, CDA, PPP2R1B, PTP4A2, TMEM222, AK6, MED1, UBAP1, CSTPP1, TMC2, BNC1, ARHGAP12, COPB1, CPVL, MT4, LRRC55, ZNF507, FOSL1, GSTZ1, POMT1, NUP88, MEFV, SPICE1, COLEC12, CPLANE2, CDC42BPB, AP3D1, HSPA5, VSTM5, CSTF3, SEC23IP, PATZ1, KAZALD1, MASP1, SNRPB, NUS1, PHB2, PTX3, EIF3J, INTS13, TCTN2, IFRD2, SCN2B, NNT, PMPCA, POLR3G, ABCF2, HMCN2, PPARA, CNTROB, CTR9, PRPF40B, PNPLA3, MEI1, SP4, PPFIA1, RSPH9, AGBL5, F2RL2, STX11, MCOLN1, CALM1, DHX9, EPHB2, USP10, HSP90B1, PPIB, MLF1, SLC2A6, BOC, BRD4, GINM1, MEST, ZNF438, DENND2A, TMED3, KIAA0232, UPK1B, GJB4, ILF2, SLC27A1, ZNF839, PHC2, HNRNPH2, WNT2B, ATP7A, APRT, RSL1D1, SLCO2A1, NFX1, ESRRA, SLC4A7, SF3A3, DSE, SYNE3, DENND6B, MARCKSL1, SLC44A3, C2CD5, ALG3, ZCCHC8, DCAF1, RBBP6, IL19, SRPRB, TP53I3, GPATCH4, KPNA1, ACTR3, LYSMD3, MTMR9, LRPPRC, C22orf23, POLR2F, ID1, EIF4E, SLC28A3, RSL24D1, DLD, DRG2, CTTN, LPAR3, ZC3H18, COL6A6, CNTNAP1, WDPCP, LAYN, FOXP2, IL1R1, SLC30A7, NPNT, TMED2, TP53RK, ILDR2, SAMD4B, DPP9, MTA2, ARHGAP21, PUS3, SAMD8, IFT122, SLC39A2, BATF, KAT2B, SGTB, ABCF1, PRRG3, CCDC9B, CNTN5, IMP4, CDC6, TPM3, RBM22, CA11, LYAR, USP39, RBM14, XPO5, TPM4, KAT6B, ACSL1, AFF1, IGDCC4, SNRPF, BTAF1, COTL1, IWS1, C1orf167, CPED1, CANX, GRWD1, POLA2, ACAD8, NPHP1, CDC16, SSB, CFAP53, PPP4C, GPRC5A, RBFA, NR4A3, NUP153, SGSM1, TXNIP, SLC25A22, CCDC8, IFT140, NANP, ST6GAL2, SELP, CCDC117, GPC3, ACHE, PLCH1, IL13RA1, CFL1, ENTPD7, MIX23, ZNF326, LMO2, NOC2L, LUZP1, CCAR1, AARS1, TRA2B, TSC22D2, ERCC6L, CAPRIN1, GEMIN5, KIF3A, GLI1, OSTC, ADSS2, ZNF362, RGS22, PPP1R18, CDV3, TAF4B, MPHOSPH10, KPNB1, RAP1A, PTPRE, EIF2AK2, U2AF2, ARMC6, HSPBP1, ZNF704, MAMSTR, GTPBP4, ST6GALNAC2, TSNARE1, MSH6, LAMB2, RUVBL1, TMED5, SEMA3G, MAP2K6, C1orf216, PSMG1, HCCS, TBCEL, GMPPB, IGFALS, NHP2, THRA, NOC4L, DDX41, MRPL20, GCAT, RBM19, TEX38, ECH1, MOGS, NOC3L, AK2, NOL6, PTAFR, SEC61G, MOCS3, KLHL38, RIOX1, C1QBP, PPM1K, UTP15, TSLIG3A, EIF2S1, ADRB1, ITGB5, DLST, PDPR, SGIP1, CPXM1, CYB5R3, UTP20, PRMT5, CLCF1, MMP9, AMPD2, MAPRE2, TPD52L1, XPO6, DDX49, POLR1C, ASGR2, CCL2, NAV1, PHACTR1, ADAMTS16, MRPS18B, BCKDHA, EMC8, NFKB2, EIF1AX, CCT5, SYBU, SF3A2, FARSB, GSN, SRP9, NFKBID, POLR1F, PNO1, DDX27, MAP6, MYO9B, NFKB1, NUTF2, NPTXR, TFPI, CD101, COPS6, SAR1A, NR3C1, ITGB8, UBA6, CCL26, TFE3, PLLP, MRFAP1, SLC38A1, SNIP1, DNAJC25, SNRPE, TNFAIP1, DBF4, HSF2BP, OTOP3, FAM13C, ACKR4, EIF3D, PPWD1, CA4, BAZ2B, SMARCA2, ALPL, PLCD4, RPS6KA3, PPP1R9A, PTP4A1, METTL27, HPS1, XPR1, TBC1D17, YWHAG, ACTB, ALDH9A1, SNAI1, GGT6, TSKS, LGALS2, PIK3IP1, RASSF1, PGAM5, TFDP2, CRELD2, PTX4, MAP4K4, FAM120A, DTX3L, BRF2, KCTD6, HM13, PDCL3, PELI2, RER1, DBP, VASP, HDLBP, CALR, NPR2, SEMA3B, LOXL4, DLAT, NOM1, CYRIB, MMUT, TNFSF10, BBS2, GNL3, EHD1, SEMA4G, EIF3L, PTCD2, NUP205, CBX7, PHKG1, EIF5B, OPHN1, POLR1B, MOB3A, UXS1, L1CAM, CX3CL1, TAGLN2, EZH2, TOGARAM2, CHERP, RADIL, CHSY1, SLC37A2, EIF4A3, PTPN1, ANP32E, TET1, NCBP1, CAPN5, BTG3, FAM43A, COX10, MGAM, BCL2L11, ENPP3, SFRP1, TIMP3, FAM180B, EFL1, SRP72, HSPA8, NFE2, RBM17, CYP7B1, CFAP46, CHCHD4, MYH9, BAZ1A, ANGPTL1, USP19, PCIF1, NOA1, KIAA0319, LRRIQ1, SOCS3, ARSD, SBNO2, MFSD12, APPL2, HSPA14, CUX1, MICOS10, GSG1, ADAM33, UGP2, WFS1, FMO4, MMP3, C1R, MST1, SIRAL1, HDAC2, MAP2K1, POLR1G, ZBED5, FGGY, ZBED2, WDR43, UCK2, ALDH1A3, PCDH10, FMO3, SRP68, SLC2A12, FHL2, PRDM11, ABCF3, FBXL4, DNAJC7, MGAT2, PYGB, CAMLG, DNMBP, COL23A1, MRPL52, NAA10, CRY2, IDH3A, SLC36A1, MANF, SPCS1, SERTAD1, TCERG1, ANKRD34A, B3GNT2, TIMM44, GORASP2, IFT172, TPGS1, ALDH18A1, HYOU1, CDK8, P4HTM, DDOST, APOO, PRDM15, METTL26, RBBP9, FBL, BBS4, SMYD5, TOR1AIP2, RNF6, REV3L, EPHX1, YPEL1, SLC38A10, BICRAL, RRP8, CAV1, MNT, MCL1, NOP2, CAVIN2, DNPEP, IPO7, SEC11A, NAT10, PPP1R15B, YARS1, REM1, FAR2, SHLD2, PPIL1, MCM6, RRS1, FER1L5, DDAH2, DNM1, TEAD4, CEP68, NUFIP2, NUP50, UTP11, WBP1, HSP90AB1, PAF1, LARP1, SRSF9, SIGMAR1, TEX264, TRIM8
